Paper: PMC13737049
Gene lists read by software from the paper's tables and supplementary files (Rummagene). Names were converted to human gene symbols, whatever the organism studied; row order is not kept.

Column: v1.xml-Table_2-Gene; 41467_2026_77453_MOESM9_ESM.xlsx-Supp_Data_7_Trans-_effects-Supplementary_Data_7_Trans_effect_of_65_candidate_deQTL-dGene_pairs
Genes (33): EIF5A, ANXA1, RPS10, FXYD5, IFITM2, S100A4, LY6E, CCL4, HNRNPH1, HLA-A, KLRB1, GZMH, CCL3, CDC42, ITGB2, HLA-B, PPDPF, FGFBP2, RPS26, RPLP2, HLA-DQA1, LGALS1, RNASET2, CTSW, LYZ, CD52, GYPC, IL32, RPS9, RPS18, HLA-C, PTGDS, GNLY

Column: 41467_2026_77453_MOESM5_ESM.xlsx-Supp_Data_3_dQTL_sum-Unnamed_1
Genes (171): GBP7, GDAP1, FMN1, MMUT, IL32, ITGB2, PTGIR, AIF1, RBPMS2, C16orf54, LY6E, IFITM3, COLQ, CCDC112, ISCA2, CYTL1, EXOC8, DSEL, NT5C3B, LARGE1, SUPT3H, IFI27L2, GSTP1, EIF4B, ZNF565, RPS26, NIPA2, MDM4, LGALS2, FAM184B, LYZ, RWDD2B, GNLY, COL5A3, TRAPPC4, RPS10, C20orf204, TOMM7, USP31, DDB1, ENTPD1, HNRNPH1, CFAP95, C3orf49, XCL2, CDC42, RAB5IF, DIP2A, BIN1, CTLA4, HLA-A, GZMH, S100B, HLA-DQB1, GOLGA3, RPLP2, DNAJC15, ERAP2, BTN3A2, KIF13B, MYBL2, HLA-DQA1, ZNF212, MYOM2, HLA-B, PCDH12, PRMT2, SULF2, KLRG1, TRAPPC1, CTSG, CD3E, CXCR4, NINJ2, XRRA1, CA6, YWHAB, KLC4, PRDX2, HLA-C, CHI3L2, HLA-DRB5, SIRAL2, APAF1, KRT1, CCL4, MZT2A, COMMD7, SRSF2, ANXA1, CENPK, CHADL, PTPRN2, PPP3CB, HBA2, SMDT1, LDHC, CPA5, ADRB1, HLA-DRB1, GSDMA, LGALS1, KLRB1, ZNF236, STX12, VAMP5, SH3YL1, LAIR2, PASK, GRIK4, ZNF10, EPN2, GYPC, CD52, PPDPF, SCGB3A1, FGFBP2, PTGDS, CCDC117, TOMM5, IFITM2, CCDC88C, OSGIN2, NOXA1, VCL, SLC2A14, CCL3, UBE2B, S100A4, CRYBB2, OBI1, CLDN12, FBXO25, SYNGR1, BATF3, FCN1, CCL3L3, GGPS1, HLA-DQA2, B4GALT1, EIF5A, NKTR, RPS18, CCL4L1, GPRC5C, TMEM273, TEDC1, MT2A, PRDX5, SHCBP1, SLC20A2, OXSM, CTSW, ABCD4, ARHGAP24, RPS9, CDO1, HCN2, ZFP57, LCN8, USP12, CORO1B, SUPT4H1, FXYD5, TMEM176B, RNASET2, KLRC1, DUSP4, EIF4ENIF1, NPDC1, XCL1

Column: 41467_2026_77453_MOESM7_ESM.xlsx-Supp_Data_5_deQTL_adj_mean-Supplementary_Data_5_TensorQTL_results_using_the_residuals_from_the_mean_regressed_out_of_the_dispersion
Genes (132): SERP1, HLA-C, RPL9, CHCHD2, IFITM2, DAD1, RPS18, RPS3, NDUFS5, TOMM20, CALM3, UCP2, GYPC, IL32, RPS11, C19orf53, CD53, NAP1L1, TOMM7, CCL4, ACTG1, SNRPD2, MCUB, HNRNPH1, CMC1, STMN3, HOPX, LYAR, RPL23A, BIN1, SVIP, CD52, ANXA11, FGFBP2, HLA-DQA1, CD3E, RNASET2, RPLP2, RPS8, SPCS1, SLC25A3, DAZAP2, CHURC1, ERP29, LY6E, PARK7, RPL12, RABAC1, SMDT1, PABPC1, MYL12A, RPS23, CIB1, EIF3G, ACAP1, HLA-A, HMGN2, GSTP1, DDT, SF1, FIS1, GPX4, RPL28, ATP5MC3, LSM7, ISG20, POLR1D, COX7A2L, RPL13, TSTD1, RPS19, GTF3A, RPS9, RPS2, TRMT112, TMA7, HIGD2A, CORO1B, MZT2A, ANXA6, RPS5, CST7, RPSA, HLA-DPB1, PPIA, TBCA, EIF5A, PRDX6, MYO1F, KRT10, KTN1, VPS28, CCND3, RPL8, RPS7, RPS3A, RPL36AL, RPS10, NSA2, RPS25, PPA1, DDX5, VAMP2, UQCRH, RPL37A, TMEM230, COMMD6, HLA-DPA1, NDUFA12, GAPDH, HLA-DRB1, BTF3, HLA-DQB1, FAU, RPL10A, GCC2, PRMT2, PRELID1, ARL6IP4, HLA-B, ITGB2, GZMH, PRDX2, EIF3K, PPDPF, UBA52, CYBA, TSPO, NOP53, C9orf78, CTSW, CDC42
